Paper: PMC5608948
Source: Rummagene, which extracts columns of genes from supplementary tables. Genes are given as human symbols even where the study used another organism, and not in the table's order.

Column: 41467_2017_413_MOESM4_ESM.xlsx-Sheet1-Unnamed_2
Caption: attributed to expression differences between Indians and non-Indians, especially against the Chinese (Supplementary Data **3**)  Supplementary Data 3
Genes (261): ABCB4, ADAT1, AFF3, AFG2B, AKAP5, AKAP7, ALDH1A1, ANKRD28, ARHGAP18, ARHGAP24, ARRDC4, ARSG, ASPM, ATAD5, AVPR1A, B3GAT2, BACH2, BAG1, BANK1, BARD1, BCL2, BCL7A, BIRC3, BLK, BLNK, BRCA1, BTLA, C11orf21, C12orf42, C3AR1, CACNB4, CAPRIN2, CAPS2, CCDC15, CCR3, CD180, CD200, CD244, CD40, CD79A, CDC42BPA, CDC7, CDKL1, CENPE, CFAP95, CHI3L2, CHURC1-FNTB, CISH, CMTM8, CNTLN, COL19A1, COLGALT2, CPEB4, CPPED1, CR2, CREBRF, CSPP1, CTSB, CTSE, CXCL8, CYREN, DAB2, DACT1, DDX6, DHX40, DNA2, DNAH14, DNAJB4, DNAJB6, DNM3, DST, DTHD1, EBF1, ELOVL6, ELOVL7, EMC3, ENKUR, ENPP5, ENTPD5, F2R, F2RL1, F5, FAM13A, FASLG, FBXO30, FBXO9, FCHO2, FCRL1, FCRL2, FGF2, FGFBP2, FHIT, FLACC1, FLVCR1, GAB1, GALNT5, GATM, GCNT1, GGTA1, GK5, GLB1L, GOLIM4, GOLM1, GPSM2, GRAMD1C, GSTM1, GZMB, H1-0, H2AC6, HPGD, HSPBAP1, IFT74, IL2RA, IL4R, KANSL1, KCNN4, KHDRBS2, KIF14, KIF15, KIF24, KNL1, KRT1, LARGE1, LILRB2, LIN54, LIX1, LNPK, LPAR6, LPCAT1, LRRC7, LYRM4, MAL, MAP3K7CL, MDM2, MGST3, MKI67, MOB1B, MPHOSPH9, MRPL21, MS4A1, MYC, MYCT1, MYL4, NAAA, NAP1L4, NCAM1, NDC80, NEFL, NELL2, NIPAL2, NRN1, NSUN3, NT5E, NUP43, NUP88, OR2T11, P2RX5, PANK1, PARD3, PARN, PAX5, PDE9A, PIK3C2B, PIK3R3, PLB1, PLPP5, PLSCR3, POLE2, POLR1F, POU2F2, PPP2R5A, PPP6R3, PRR5L, PRRG4, PTGS2, PTPRK, QTMAN, RAB27B, RAB2B, RAB37, RALGPS2, RBPMS2, RGS10, RGS18, RGS6, RHOBTB3, RNASE6, RNF166, RNF169, RPGRIP1, RSRC1, RTKN2, S100P, SCN3A, SGCD, SGCE, SH2D1B, SH2D2A, SIGLEC7, SKA3, SLC20A1, SLC38A11, SLC44A5, SLC4A10, SLC71A2, SLFN14, SMAP1, SMPDL3A, SNX22, SPECC1, SSX2IP, ST8SIA6, STAP1, STIL, STRBP, STRN3, SULT1A1, SUSD4, SWAP70, SWT1, SYCP2L, SYNE3, SYPL1, SYTL3, TACC1, TAGAP, TANK, TBC1D31, TBCEL, TBPL1, TCF25, TCF7, TCL1A, TENT2, TESPA1, TFDP2, TIFA, TLR10, TMCC1, TMCC3, TMEM91, TNFSF4, TNNT3, TP53INP2, TRAT1, TSPAN3, UBAP2, UBE2J1, UBIAD1, UTS2, VEPH1, XPO7, XRRA1, YPEL5, ZFAND2A, ZMAT4, ZNF462, ZNF600, ZNF605, ZNF763, ZUP1
